Paper: PMC10354452
Source: Rummagene, which extracts columns of genes from supplementary tables. Genes are given as human symbols even where the study used another organism, and not in the table's order.

Column: Table_1.docx-0-Gene_symbol; Table_1.docx-0-Ensemble_number
Caption: using the Welch’s t-test. Genes were considered differentially expressed if P-value < 0.05 ( **Supplementary Table 1**)  Click here for additional data file
Genes (59): PSG6, GALNT1, C1GALT1C1, B3GALNT1, GCNT1, MGAT1, MGAT4A, ST6GALNAC2, MGAT5, PSG5, B4GALT5, GCNT3, ST8SIA4, MGAT4B, EDEM1, B4GALT3, LGALS3, PSG7, MAN2B1, LGALS14, PSG3, B3GALT2, PSG9, PSG8, UGGT2, LGALS7, MGAT2, GALNT14, HEXA, LGALS16, ST6GAL1, PSG2, GALNT7, B4GALT2, MAN1A2, GALNT12, GALNT13, EDEM2, MAN1A1, GCNT4, PSG1, POMGNT1, ST8SIA6, B4GALT1, ST3GAL1, PSG4, C1GALT1, MAN2B2, GALNT2, MGAT3, ST8SIA3, GANAB, PSG11, LGALS1, MOGS, LGALS9, B3GALT4, MAN1C1, ST6GALNAC1

Column: Table_1.docx-0-Ensemble_number_1
Caption: using the Welch’s t-test. Genes were considered differentially expressed if P-value < 0.05 ( **Supplementary Table 1**)  Click here for additional data file
Genes (58): ST6GAL1, PSG8, MGAT4A, C1GALT1, GCNT3, B4GALT2, HEXA, GALNT2, MGAT2, PSG7, MAN1A2, PSG3, MGAT1, PSG5, ST8SIA3, B4GALT5, LGALS9, GALNT7, C1GALT1C1, GALNT12, MAN1A1, ST6GALNAC2, PSG11, ST6GALNAC1, B4GALT3, UGGT2, GALNT13, EDEM2, LGALS1, PSG9, MGAT4B, LGALS7, GALNT14, MAN1C1, POMGNT1, MOGS, LGALS14, PSG6, ST3GAL1, GALNT1, GCNT1, MGAT5, B3GALT4, GANAB, PSG2, MAN2B1, PSG1, GCNT4, LGALS16, B3GALT2, PSG4, LGALS3, B4GALT1, MAN2B2, MGAT3, ST8SIA4, EDEM1, ST8SIA6
